Paper: PMC12194319
Source: Rummagene, which extracts columns of genes from supplementary tables. Genes are given as human symbols even where the study used another organism, and not in the table's order.

Column: jpm-15-00218.nxml-Table_2-GeneSymbol
Genes (28): ANAPC16, LRRC27, HDLBP, TSPAN15, ETV3, WWC3, BTK, MAP3K12, BTG2, ARFIP1, MAL2, CUEDC1, PDLIM5, IMPA2, TTR, CBLB, ARRB1, MR1, ZNF444, CAPN2, KBTBD7, UBE2D3, MTURN, SELE, SELENOO, SLC28A2, ORAI2, PREPL
